Paper: PMC9176654
Gene lists read by software from the paper's tables and supplementary files (Rummagene). Names were converted to human gene symbols, whatever the organism studied; row order is not kept.

Column: cc94f2ce4ad3164129d96f11.xlsx-S1-Unnamed_3
Caption: high-throughput Y2H screen, 267 of which were unique to this assay in this study (**Table S1**)
Genes (578): ABCB8, ABT1, ACAA2, ACACA, ACACB, ACAT1, ACTN1, ACTN2, ACTN4, ACVR1B, ADAMTS1, ADGRA3, ADIPOR1, AFTPH, AHNAK, AIF1L, AKAP12, AKAP9, AKR1A1, AKR1B1, AKR1B10, ALB, ALDH18A1, ALDOA, ALDOC, ALG5, ALYREF, AP2A2, AP3B1, AP3D1, AP3S1, APRT, ARF6, ARHGDIA, ARPC3, ASCC3, ASNS, ASPH, ATE1, ATP13A1, ATP1A1, ATP2A2, ATP5F1B, ATP5IF1, ATP5ME, ATP5PB, ATP5PO, AXL, BANF1, BCAM, BCAP31, BCLAF1, BEND7, BICDL2, BYSL, BZW2, C19orf53, CAAP1, CALR, CALU, CANX, CAP1, CAPRIN1, CAPZB, CASK, CAV1, CAVIN1, CAVIN2, CBX3, CBX5, CCDC186, CCDC47, CCND1, CCNL1, CDCA4, CDH1, CDK5RAP3, CEMIP, CEP170B, CEP57L1, CHCHD3, CHERP, CHID1, CHMP2B, CLCC1, CLDN12, CLHC1, CLIP1, CLIP4, CLTA, CLTC, CLTRN, CMSS1, CNN3, COG3, COMT, COPB1, CORO1C, COX4I1, COX5A, CPT1A, CRACD, CREB3, CRX, CSDE1, CSE1L, CTR9, CTSD, CYRIB, DAP, DBN1, DDOST, DDR1, DDX47, DHCR24, DIMT1, DKC1, DLX3, DNAJB11, DNAJB6, DNAJC2, DNAJC3, DPF2, DPY19L1, DSG2, DTYMK, EDC3, EEF1A1, EEF1D, EEF1E1, EFHD2, EGR1, EIF2B1, EIF2S2, EIF4A1, EIF4G2, EIF5B, ELAVL2, ELF4, ELOC, EMC1, EMC4, EMD, EPCAM, EPPK1, ERBB2, ERGIC2, ERH, ERO1A, ERP44, ESYT1, ETF1, ETV1, EXOSC2, EXTL2, EXTL3, FAF2, FBL, FCER1G, FERMT3, FGA, FHL2, FIP1L1, FLNB, FTSJ3, FXR2, FYCO1, G3BP1, G3BP2, GAN, GAPDH, GAR1, GARRE1, GART, GFER, GHITM, GIPC2, GLG1, GLOD4, GMCL1, GNAI1, GNL2, GOLGA2, GOLGA8F, GORASP1, GPBP1, GPD2, GPM6A, GPX1, GUSB, H1-2, H1-3, H1-4, H1-5, H2AC20, H2AC7, H2AX, H2AZ2, H2BC14, H2BC26, H3-3A, H3-4, H3-7, H3C1, H3C15, H4C1, HACD3, HAT1, HDLBP, HK3, HLA-A, HMGA1, HMGN1, HMGN2, HMGN4, HMOX1, HMOX2, HNRNPA0, HNRNPA1, HNRNPA2B1, HNRNPA3, HNRNPAB, HNRNPH3, HNRNPR, HNRNPUL2, HP1BP3, HPRT1, HRNR, HSD11B1L, HSD17B12, HSP90B1, HSPA5, HSPE1, HYOU1, IGF2R, IKBIP, IMMT, IMPDH1, IMPDH2, INCA1, IPO11, IQGAP1, ITGA6, ITGB1, ITGB1BP2, ITPR1, ITPR2, ITPR3, ITPRID2, JAKMIP1, KCMF1, KCNJ12, KCTD13, KIF2B, KIFBP, KRAS, KRT38, LAD1, LAMB3, LARP1, LARP1B, LCA5, LDHA, LDHB, LETM1, LGALS3BP, LIG3, LIMA1, LMAN1, LMAN2, LMAN2L, LMNA, LMNB1, LMO7, LNX2, LTA4H, LTBR, LYZL6, LZTS2, MACROH2A1, MACROH2A2, MAGEA8, MAGEB2, MAT2B, MAVS, MB21D2, MDH2, MED14, MED15, MED17, MED23, MED24, MED29, MED4, MED8, MEOX2, MET, MGRN1, MIB1, MISP, MISP3, MLEC, MORF4L1, MORF4L2, MOV10, MPHOSPH10, MRM3, MRNIP, MRPL11, MTHFD1, MTMR11, MYH10, MYH11, MYH14, MYH7B, MYH9, MYL12A, MYL12B, MYL3, MYL6, MYL6B, MYL9, MYO18A, MYO1B, MYO1C, MYO1D, MYO1E, NDUFA13, NEDD1, NES, NFE2L2, NIFK, NOLC1, NONO, NOP16, NOP58, NQO1, NR5A2, NTAQ1, NUCKS1, NUP54, NUP93, ODR4, OTX2, P4HB, PABPC1, PARP1, PCBD1, PCCA, PCCB, PDE4DIP, PDIA3, PDIA4, PDIA6, PDLIM1, PDLIM2, PELP1, PFKFB3, PGK1, PGK2, PGM1, PHPT1, PKM, PKP2, PLEC, PLEKHA5, PLIN2, PLXNB2, PMEPA1, POLA2, PPA1, PPIB, PPL, PPP1R12A, PPP1R18, PPP2R2C, PPP2R3B, PREB, PRKAG2, PRKAR1A, PRKRA, PRPF39, PRPF40A, PRPS1, PRPS2, PRPSAP1, PRPSAP2, PRR11, PSAT1, PSMD2, PSMD3, PSMD7, PSME2, PTGES2, PUM3, PYCR1, PYM1, RAB8A, RABL3, RAD21, RAE1, RALY, RAP1GDS1, RASSF7, RBM14, RBM25, RBM28, RBM41, RBMX, RBMXL1, RCHY1, RCN1, RCN2, RDX, REEP6, REL, RETREG3, RFC5, RGS13, RIPK1, RNF145, RNF40, RPAP1, RPL13, RPL15, RPL18, RPL27A, RPL28, RPL29, RPL31, RPL32, RPL38, RPLP2, RPN1, RPN2, RPS15A, RPS19, RPS24, RPS4X, RPS6, RPS8, RPS9, RSL1D1, S100A9, SACK1D, SACK1H, SALL2, SAMM50, SCARB1, SDAD1, SDCBP, SDHA, SEC61A1, SEC61B, SEC63, SELENOS, SEMA4B, SERPINH1, SET, SETD2, SF3B5, SFPQ, SGCD, SGPL1, SGTA, SH3BGRL3, SHMT2, SIGMAR1, SIPA1, SLC16A1, SLC1A5, SLC25A19, SLC3A2, SLC47A2, SMARCA5, SMTN, SNX27, SORD, SP6, SPCS2, SPECC1L, SPRED2, SPTAN1, SPTBN1, SQSTM1, SRPK3, SRPRA, SRPRB, SS18, SSBP1, SSH2, STAT6, STIM1, STON2, STRBP, STT3A, SUMF2, SUN2, SVIL, SYNCRIP, TAF15, TAX1BP1, TBL2, TBL3, TCF12, TCF25, TCF4, TEX11, TFB1M, TFDP3, THADA, THEM6, THRAP3, TIMELESS, TJP1, TLE5, TMED2, TMEM131, TMEM154, TMEM39A, TMEM41A, TMOD3, TMPO, TNC, TNFRSF21, TOMM34, TOMM40, TOMM70, TP53, TPI1, TPM1, TPM2, TPM3, TPM4, TRIM27, TRIM29, TRIM51, TRIM7, TTYH3, TUSC3, TXNDC5, UBAP2L, UBR4, UFL1, UFSP2, UPK3B, UQCRB, USP54, UTP4, VAMP2, VASP, VDAC1, VDAC2, VDAC3, VIL1, VIM, VPS11, VPS39, VPS45, VTI1A, WASHC4, WDR36, WDR43, WDR77, XPO1, XPO5, XRCC6, ZC3H18, ZCCHC3, ZDHHC5, ZFP91, ZFPL1, ZMIZ2, ZMYND8, ZNF250, ZNF274, ZNF503, ZNF579

Column: cc94f2ce4ad3164129d96f11.xlsx-S9-Table_S9_Protein-protein_interactions_among_carvedilol_targets_and_SARS-CoV-2_host_factors
Caption: high-throughput Y2H screen, 267 of which were unique to this assay in this study (**Table S1**)
Genes (21): ABCB1, ADRA1B, ADRA2A, ADRA2B, ADRA2C, ADRB2, APP, DRD3, GJA1, HIF1A, HTR2A, HTR2C, HTR6, KCNH2, KCNJ4, NDUFC2, SELE, SLC47A1, SLC6A4, VCAM1, VEGFA

Column: cc94f2ce4ad3164129d96f11.xlsx-S9-Unnamed_1
Caption: high-throughput Y2H screen, 267 of which were unique to this assay in this study (**Table S1**)
Genes (237): ABT1, ACAA2, ACAT1, ACTN2, ACTN4, ADAMTS1, AKAP12, ALB, ALDH18A1, ALDOA, ALYREF, AP2A2, APRT, ARF6, ARHGDIA, ARPC3, ASNS, ASPH, ATP1A1, ATP2A2, ATP5F1B, ATP5ME, ATP5PB, ATP5PO, BCAP31, BYSL, CAAP1, CALR, CANX, CAPRIN1, CAPZB, CASK, CAV1, CBX3, CCNL1, CHCHD3, CHID1, CLIP4, CLTA, CLTC, COG3, COMT, COPB1, CORO1C, COX4I1, CSE1L, CTSD, DBN1, DDOST, DDX47, DIMT1, DNAJB11, DNAJB6, DSG2, EEF1A1, EEF1D, EEF1E1, EFHD2, EIF2B1, EIF2S2, EIF4A1, EIF4G2, ELOC, EMD, ERH, ESYT1, ETF1, EXTL3, FAF2, FBL, FERMT3, FHL2, FIP1L1, FLNB, FYCO1, G3BP1, GAPDH, GART, GLG1, GLOD4, GNAI1, GNL2, H1-3, H1-4, H1-5, H2AC20, H2AC7, H2AZ2, H2BC14, H3-4, H3C15, H4C1, HMGA1, HMOX2, HNRNPA0, HNRNPA1, HNRNPA2B1, HNRNPA3, HNRNPAB, HNRNPH3, HNRNPR, HP1BP3, HSD17B12, HSP90B1, HSPA5, HSPE1, IGF2R, IKBIP, IMMT, IMPDH1, IPO11, IQGAP1, ITGA6, ITGB1, KCTD13, KRAS, LAD1, LARP1, LARP1B, LDHA, LDHB, LGALS3BP, LIG3, LIMA1, LMAN1, LMNA, LMNB1, MACROH2A1, MAT2B, MDH2, MED14, MED15, MED23, MED24, MED4, MED8, MORF4L1, MRM3, MRPL11, MTHFD1, MYH10, MYH9, MYL12B, MYL6, MYO18A, NDUFA13, NES, NOLC1, NONO, NOP16, NQO1, NUP93, OTX2, PABPC1, PARP1, PCBD1, PDIA3, PDIA6, PGK1, PGM1, PKM, PLEC, PLEKHA5, POLA2, PPA1, PRPSAP2, PSAT1, PSMD2, PSMD3, PSME2, PYCR1, PYM1, RABL3, RALY, RBM14, RBMX, RDX, REL, RETREG3, RPL13, RPL15, RPL18, RPL27A, RPL28, RPL31, RPL32, RPL38, RPN1, RPN2, RPS15A, RPS19, RPS24, RPS4X, RPS6, RPS8, RPS9, RSL1D1, SDCBP, SDHA, SEC61A1, SEC61B, SEC63, SERPINH1, SET, SFPQ, SH3BGRL3, SHMT2, SLC1A5, SLC3A2, SMARCA5, SNX27, SPTAN1, SPTBN1, SQSTM1, SRPRB, STON2, SYNCRIP, TJP1, TMPO, TNFRSF21, TOMM34, TOMM70, TP53, TPI1, TPM2, TXNDC5, UBAP2L, UBR4, UTP4, VASP, VDAC1, VDAC2, VIM, WDR36, XPO1, XPO5, XRCC6
